Gene lists read by software from the paper's tables and supplementary files (Rummagene). Names were converted to human gene symbols, whatever the organism studied; row order is not kept.

Genes (10): GAPDH, GCK, HSF1, HSPA1A, PC, PRRT2, SIRT1, SNAP25, SOD1, SOD2
Column: 394_2021_2568_MOESM1_ESM.docx-0-Primary_Antibody
Caption: Supplementary file1 (DOCX 21 KB)

Genes (5): ATF4, ATF6, DDIT3, HPRT1, HYOU1
Column: 394_2021_2568_MOESM1_ESM.docx-1-Primer
Caption: Supplementary file1 (DOCX 21 KB)

Paper: PMC8081284
